Source: Rummagene, which extracts columns of genes from supplementary tables. Genes are given as human symbols even where the study used another organism, and not in the table's order.

Genes (39): EPX, CD40, ACADSB, MDH1, WNT5B, SLC27A1, CS, HLA-DOA, HLA-DPA1, UBE2I, MDH2, HAGH, BMP2, GADD45B, DGAT1, CD28, CCL4L1, PLCG1, HLA-DQB1, IL12B, SLC27A4, WNT3, AKR1A1, ECI1, TRAF6, TICAM2, ADH1B, MAP3K14, WNT10A, ACSL3, CBR4, WNT7A, ACAT1, HSD17B8, CFLAR, ECHS1, PLA2G2F, FAS, GADD45A
Column: JCMM-28-e70210-s002.docx-1-Genes

Genes (38): TBC1D3, COL5A3, FARP2, PLP1, NCMAP, LGALS9, ACLY, EXOSC5, KCNJ3, U2AF2, CD81, TSPY1, PALS1, ANXA8, CTNNBL1, SDHC, EXOSC7, RET, PPP1CA, LGALS9C, COL2A1, C1QA, KCNJ5, XCL1, PPP2R1A, PRKCI, LUM, SPDYE5, DIS3L, KCND3, ISY1, LGALS9B, MAL, USP17L11, COL27A1, C1QL1, APP, NF1
Column: JCMM-28-e70210-s002.docx-1-Genes_1

Paper: PMC11569623
